Paper: PMC11677368
Gene lists read by software from the paper's tables and supplementary files (Rummagene). Names were converted to human gene symbols, whatever the organism studied; row order is not kept.

Column: pharmaceutics-16-01558.nxml-Table_2-Surface_Marker
Genes (9): CD44, NT5E, CD34, PECAM1, THY1, PTPRC, ITGB1, ALCAM, KIT
